Paper: PMC12561403
Gene lists read by software from the paper's tables and supplementary files (Rummagene). Names were converted to human gene symbols, whatever the organism studied; row order is not kept.

Column: ADVS-12-e01661-s001.docx-2-Antibody
Genes (20): TJP1, POU3F3, HOXD11, WT1, LHX1, RPS19, CDH1, PAX8, PAX2, OCLN, SOX9, AQP2, TBX6, PECAM1, FOXI1, SIX2, UMOD, HAVCR1, PODXL, CALB1

Column: ADVS-12-e01661-s001.docx-3-Gene
Genes (25): SLC34A1, ABCB1, NOTCH1, SIX2, FGF10, AQP2, GAPDH, SLC26A4, HAVCR1, AQP4, AQP1, ANO1, UMOD, WNT9B, CALB1, CFTR, WNT11, CDH1, SLC4A1, MDM2, TBXT, WNT4, GDNF, PECAM1, PTEN
